Paper: PMC3955897
Source: Rummagene, which extracts columns of genes from supplementary tables. Genes are given as human symbols even where the study used another organism, and not in the table's order.

Column: v1.xml-Table_1-MoleculeName
Genes (10): APOC1, HADH, GPR137B, SCP2, GPX4, SCD, ACAA2, ACACA, ME1, FADS1

Column: v1.xml-Table_2-Molecule_Name
Genes (13): MDH1, HSPA5, GADD45G, FBP2, RTL8C, DYNC1LI2, MYL4, MAP3K5, BCL6, CD164, VEGFA, BLCAP, TNIP1
